Paper: PMC12359174
Gene lists read by software from the paper's tables and supplementary files (Rummagene). Names were converted to human gene symbols, whatever the organism studied; row order is not kept.

Column: mmc2.pdf-8-Unnamed_0
Genes (6): STAT2 TAGLN MYH11 GAPDH CNN1 IRF7

Column: mmc2.pdf-9-Unnamed_1
Genes (5): CNN1 TAGLN STAT2 IRF7 MYH11
